Paper: PMC6505442
Source: Rummagene, which extracts columns of genes from supplementary tables. Genes are given as human symbols even where the study used another organism, and not in the table's order.

Column: dez040.nxml--Patient
Caption: than 1 cm. Patients in the control group are described in detail in Table **IV**  Control group of eight adolescent CHH boys with no prior gonadotropin treatmentC1C2C3C4C5C6C7C8
Genes (6): C2, C3, C4A, C5, C6, C7
